Paper: PMC7799160
Source: Rummagene, which extracts columns of genes from supplementary tables. Genes are given as human symbols even where the study used another organism, and not in the table's order.

Column: 42452_2020_Article_4051.nxml--Unnamed_0
Caption: to be one of the most important methods in the discovery of small drugs [72–7**4**]  Molecular docking parameters of derivatives (1–15) against Nipah Virus (3D11)F1F2F3F4F5F6F7F8F9F10F11F12F13F14F15
Genes (10): ATP5PF, F9, F2, F5, F3, F11, F12, F10, F8, F7
